Paper: PMC5414940
Gene lists read by software from the paper's tables and supplementary files (Rummagene). Names were converted to human gene symbols, whatever the organism studied; row order is not kept.

Column: pone.0174516.s011.xlsx-CD69-Unnamed_0; pone.0174516.s011.xlsx-Annexin_V-Unnamed_0; pone.0174516.s011.xlsx-CD8_Normalized_to_NT-Unnamed_0; pone.0174516.s011.xlsx-CD3_Normalized_to_NT-Unnamed_0; pone.0174516.s011.xlsx-PD1-Unnamed_0; and 15 more
Caption: Day1 Data HDs.(XLSX)  Click here for additional data file
Genes (6): HDAC2, HDAC3, HDAC4, HDAC5, HDAC6, HDAC8

Column: pone.0174516.s018.xlsx-HD-CFSE-Unnamed_0; pone.0174516.s018.xlsx-SFig7_SuppressionSimulatedDeath-Unnamed_0
Caption: Day3 Proliferation HDs/CPs.(XLSX)  Click here for additional data file
Genes (5): HDAC2, HDAC3, HDAC4, HDAC5, HDAC6
